Paper: PMC6700218
Source: Rummagene, which extracts columns of genes from supplementary tables. Genes are given as human symbols even where the study used another organism, and not in the table's order.

Column: Table_2.DOCX-0-Unnamed_0
Caption: Medians and interquartile ranges for all investigated receptors for all groups are presented in **Supplementary Table 2**  Medians and interquartile ranges (IQRs) of the circulating NK cell repertoire frequencies  Click here for additional data file
Genes (12): KLRB1, CD226, NCR3, CD69, KLRF1, KLRK1, KLRC2, KIR2DS1, KLRC1, KLRD1, CD160, CD244
